Source: Rummagene, which extracts columns of genes from supplementary tables. Genes are given as human symbols even where the study used another organism, and not in the table's order.

Genes (5): PRAME, MAGEC2, MAGEA12, MAGEA1, MAGEA3
Column: bmjonc-3-1.nxml-Table_1-Gene

Genes (32): NLRP4, ADAM29, MAGEA2, CALR3, MAEL, TMEFF1, CAGE1, XAGE1B, SPANXB1, ARX, POTED, MAGEC3, XAGE2, FATE1, DDX53, PLAC1, CPXCR1, MAGEB6, MAGEB1, OTOA, SSX2, MAGEB2, TDRD1, TAF7L, TPTE, LDHC, TEX15, DKKL1, CTNNA2, GAGE2B, POTEE, SPAG6
Column: bmjonc-3-1-s001.pdf-5-SSX5

Genes (111): CCDC190, GABRQ, GRB14, SLITRK4, MCOLN3, CPNE7, SPIN4, IER5L, USP9Y, JPH3, NKX2-1, MAPK13, S100A8, NDST4, HAS1, AQP9, ALDH5A1, DMRTA2, SLC38A3, RABGEF1, FCGR3B, SCGB3A2, SPTBN2, GBGT1, S100A12, FGF1, LHX8, PTPN20, TRIM17, GRID2, SIM1, RAB15, SBSPON, ZIC2, PPBP, NLRP12, EFS, CYP26A1, ADGRG3, FRRS1L, MRPS6, GRP, SYTL5, S100A9, CACNA1G, ALPK2, B9D2, DRD2, LPIN3, BCL9, LHX9, FOXF2, OPRD1, FPR1, GPRIN1, FBN2, CXCL14, FAM20A, LTBP2, CHI3L1, PCDH10, FOXP3, ID4, AKR1C2, CNTN3, ADGRL3, S100P, FOXRED2, SLC49A3, SCN9A, PGRMC2, SSR1, ADCY2, COL6A6, CXCL9, UTY, CXCR2, ASXL3, RBM20, CACNA1B, MKRN3, CSF3R, ATP1A2, NFE2, UNC5C, OMD, TNFRSF10C, CYGB, FFAR2, RASEF, CD300LB, NDST3, LOC400499, MEIS3, CHAD, TMEM266, ME3, IL13, DKK2, C14orf132, GREM2, CYP4F3, HS6ST2, CPT1A, FOXF1, BTBD7, AKR1E2, CEACAM3, SGIP1, LMX1A, PNOC
Column: bmjonc-3-1-s002.xlsx-Sheet1-ENSG_ID; bmjonc-3-1-s002.xlsx-Sheet1-symbols

Genes (5): MAGEA12, MAGEA4, MAGEA1, MAGEA11, MAGEA6
Column: bmjonc-3-1-s003.xlsx-U2OS-Unnamed_5

Paper: PMC11880787
